Gene lists read by software from the paper's tables and supplementary files (Rummagene). Names were converted to human gene symbols, whatever the organism studied; row order is not kept.

Genes (9): COCH WNT5A MSTN MDH2 IGF2 HK2 TLL1 PVALB TNFRSF1B
Column: main.nxml--Unnamed_0
Caption: hypoxia exposure. Of the 4-time sets, 13 genes showed significant differences within all-time points (**Table 2**)  Differentially expressed genes (FDR P < 0.05) in normoxia vs. hypoxia at all time pointsGene1COCHEXFABPMSTNGPD1L2HK2IGF2MDH2MYH1EPVALBRBP4ATLL1TNFRSF1BWNT5A

Paper: PMC10685027
